Paper: PMC8778576
Gene lists read by software from the paper's tables and supplementary files (Rummagene). Names were converted to human gene symbols, whatever the organism studied; row order is not kept.

Column: metabolites-12-00009.nxml--Gene_Primer
Caption: gene GAPDH and assessed using a comparative Ct method. Primer sequences are shown in **Table 1**  Primer sequences used for SYBR Green RT-qPCRGAPDHSLC11A2SLC39A14SLC40A1TFRCACACAACLYPKMHK2LDHAPGC-1aCOX1RYR2CASQ2CALM1CaNATP2A2CACNA1C
Genes (16): ACACA ACLY ATP2A2 CACNA1C CALM1 CASQ2 GAPDH HK2 LDHA MT-CO1 PKM RYR2 SLC11A2 SLC39A14 SLC40A1 TFRC
